Paper: PMC12757672
Gene lists read by software from the paper's tables and supplementary files (Rummagene). Names were converted to human gene symbols, whatever the organism studied; row order is not kept.

Column: JDI-17-103-s001.xls-IRRGs-Supplementary_Table1_Inflammation-related_genes
Genes (951): A2M, ABCA1, ABCC1, ABCD1, ABCD2, ABCF1, ABHD12, ABHD17A, ABI1, ACE2, ACER3, ACKR1, ACKR2, ACOD1, ACP5, ACVR1, ACVR1B, ACVR2A, ADA, ADAM8, ADAMTS12, ADCY1, ADCY7, ADCY8, ADGRE1, ADGRE2, ADGRE5, ADIPOQ, ADM, ADORA1, ADORA2A, ADORA2B, ADORA3, ADRM1, AFAP1L2, AGER, AGR2, AGT, AGTR1, AGTR2, AHR, AHSG, AIF1, AIM2, AIMP1, AKNA, AKT1, ALOX15, ALOX5, ALOX5AP, ANO6, ANXA1, AOAH, AOC3, AP3B1, APCS, APLNR, APOA1, APOD, APOE, APOL2, APOL3, APP, APPL1, APPL2, AQP9, AREL1, ARMH4, ARNT, ASH1L, ASS1, ATAT1, ATM, ATP2A2, ATP2B1, ATP2C1, ATRN, AXL, AZU1, B4GALT1, BAP1, BCL6, BCR, BDKRB1, BDKRB2, BEST1, BIRC2, BIRC3, BLNK, BMP2, BMP6, BMPR1B, BPGM, BRCC3, BRD4, BST1, BST2, BTG2, BTK, C1QA, C1QTNF12, C1QTNF3, C2CD4A, C2CD4B, C3, C3AR1, C4A, C4B, C5, C5AR1, C5AR2, CALCA, CALCRL, CALHM2, CAMK1D, CAMK2N1, CAMK4, CARD16, CARD18, CARD8, CARD9, CASP1, CASP12, CASP4, CASP5, CCL1, CCL11, CCL13, CCL14, CCL15, CCL16, CCL17, CCL18, CCL19, CCL2, CCL20, CCL21, CCL22, CCL23, CCL24, CCL25, CCL26, CCL3, CCL3L3, CCL4, CCL4L2, CCL5, CCL7, CCL8, CCN3, CCN4, CCR1, CCR2, CCR3, CCR4, CCR5, CCR6, CCR7, CCRL2, CD14, CD163, CD180, CD200, CD200R1, CD200R1L, CD28, CD2AP, CD36, CD40, CD40LG, CD44, CD47, CD48, CD55, CD5L, CD6, CD68, CD69, CD70, CD81, CD82, CD96, CDH5, CDKN1A, CDO1, CEBPA, CEBPB, CELA1, CELF1, CERS6, CHI3L1, CHIA, CHID1, CHST1, CHST2, CHST4, CHUK, CLEC5A, CLEC7A, CLOCK, CLU, CMA1, CMKLR1, CNR1, CNR2, CNTF, COL6A1, CPTP, CREB3L3, CRH, CRHBP, CRP, CSF1, CSF1R, CSF3, CSF3R, CSNK1A1, CSRP3, CST7, CTNNBIP1, CTSC, CUEDC2, CUL3, CX3CL1, CX3CR1, CXCL1, CXCL10, CXCL11, CXCL13, CXCL17, CXCL2, CXCL3, CXCL5, CXCL6, CXCL8, CXCL9, CXCR2, CXCR3, CXCR4, CXCR6, CYBA, CYBB, CYLD, CYP19A1, CYP26B1, CYSLTR1, DAB2IP, DAGLA, DAGLB, DCBLD2, DDT, DDX3X, DEFB114, DHRS7B, DHX33, DHX9, DNASE1, DNASE1L3, DPEP1, DROSHA, DUOXA1, DUOXA2, DUSP10, EBI3, ECM1, EDN1, EDNRB, EGFR, EIF2AK1, EIF2AK2, ELANE, ELF3, ELF4, EMP3, ENPP3, EPHA2, EPHB2, EPO, EREG, ESR1, ETS1, EXT1, EXTL3, EZH2, F11R, F12, F2, F2R, F2RL1, F3, F8, FABP4, FADS2, FANCA, FANCD2, FASN, FBXL2, FCER1A, FCGR1A, FCGR2A, FCGR2B, FCGR2C, FCGR3A, FCGR3B, FEM1A, FFAR2, FFAR3, FFAR4, FGR, FKRP, FN1, FNDC4, FOLR2, FOS, FOSL1, FOSL2, FOXF1, FOXP1, FOXP3, FPR1, FPR2, FPR3, FURIN, FUT4, FUT7, FXR1, FYN, FZD5, GABBR1, GATA3, GBA1, GBP2, GBP5, GCH1, GGT1, GGT5, GHRL, GHSR, GIT1, GNA15, GNAI3, GNAT2, GP1BA, GPC3, GPER1, GPR132, GPR17, GPR183, GPR31, GPR32, GPR33, GPR4, GPR68, GPRC5B, GPS2, GPSM3, GPX1, GRN, GSDMD, GSTP1, H2BC1, HAMP, HAS2, HAVCR2, HBEGF, HCK, HDAC4, HDAC5, HDAC9, HGF, HIF1A, HK1, HLA-DRB1, HLA-E, HMGB1, HMGB2, HMOX1, HNRNPA0, HP, HPN, HRH1, HRH4, HSPA8, HSPG2, HTR2A, HYAL1, HYAL2, HYAL3, ICAM1, ICAM4, ICOSLG, IDO1, IER3, IFI16, IFI35, IFITM1, IFNA2, IFNAR1, IFNG, IFNGR1, IFNGR2, IGF1, IKBKB, IKBKG, IL10, IL10RA, IL10RB, IL12B, IL13, IL15, IL15RA, IL16, IL17A, IL17B, IL17C, IL17D, IL17F, IL17RA, IL17RC, IL17RE, IL18, IL18R1, IL18RAP, IL1A, IL1B, IL1R1, IL1R2, IL1RAP, IL1RN, IL2, IL20, IL20RB, IL21, IL22, IL22RA1, IL22RA2, IL23A, IL23R, IL25, IL27, IL2RA, IL2RB, IL31RA, IL33, IL33R, IL34, IL36A, IL36B, IL36G, IL36R, IL36RN, IL37, IL38, IL4, IL4R, IL5, IL5RA, IL6, IL6R, IL6ST, IL7R, IL9, INHBA, INS, IRAK2, IRF1, IRF3, IRF5, IRF7, IRGM, ISL1, ITCH, ITGA5, ITGAL, ITGAM, ITGB1, ITGB2, ITGB3, ITGB6, ITGB8, ITIH4, JAK2, JAM3, KARS1, KCNA3, KCNJ2, KCNJ8, KCNMB2, KDM4D, KDM6B, KIF1B, KIT, KLF4, KLF6, KLKB1, KLRG1, KNG1, KPNA6, KRT1, KRT16, LACC1, LAMP3, LARGE1, LAT, LBP, LCK, LCP2, LDLR, LEP, LETMD1, LGALS1, LGALS2, LGALS9, LIAS, LIF, LILRA5, LILRB4, LIPA, LOXL3, LPAR1, LPCAT3, LPL, LRFN5, LRP1, LRRC19, LRRK2, LTA, LTB4R, LXN, LY6E, LY75, LY86, LY96, LYN, LYZ, MACIR, MAP2K3, MAP3K20, MAP3K7, MAPK13, MAPK14, MAPK7, MAPK8, MAPK9, MAPKAPK2, MAPT, MARCO, MARK4, MAS1, MAVS, MBL2, MCPH1, MDK, MEFV, MEP1A, MEP1B, MET, METRNL, MFHAS1, MGLL, MGST2, MIF, MKRN2, MMP14, MMP25, MMP26, MMP3, MMP8, MMP9, MRGPRX1, MSMP, MSR1, MTOR, MVK, MXD1, MYC, MYD88, MYLK3, NAGLU, NAIP, NAMPT, NAPEPLD, NCF1, NCR3, NDFIP1, NDP, NDST1, NEK7, NFAM1, NFATC3, NFATC4, NFE2L2, NFKB1, NFKB2, NFKBIA, NFKBIB, NFKBID, NFKBIZ, NFX1, NINJ1, NKG7, NKIRAS2, NLRC3, NLRC4, NLRP1, NLRP10, NLRP11, NLRP12, NLRP13, NLRP14, NLRP2, NLRP2B, NLRP3, NLRP4, NLRP5, NLRP6, NLRP7, NLRP8, NLRP9, NLRX1, NMI, NMUR1, NOD1, NOD2, NOS2, NOTCH1, NOTCH2, NOX1, NOX4, NPFFR2, NPY5R, NR1D1, NR1D2, NR1H3, NR1H4, NR3C1, NR4A1, NRROS, NT5E, NUPR1, ODAM, OLR1, OPRK1, ORM1, ORM2, OSM, OSMR, OTULIN, P2RX1, P2RX4, P2RX7, P2RY2, PARK7, PARP4, PBK, PBXIP1, PCDH7, PDCD4, PDE2A, PDE4B, PDPN, PER1, PF4, PF4V1, PGLYRP1, PGLYRP2, PIK3AP1, PIK3CD, PIK3CG, PIK3R5, PJA2, PLA2G10, PLA2G2A, PLA2G2D, PLA2G2E, PLA2G3, PLA2G4B, PLA2G4C, PLA2G7, PLAA, PLAUR, PLCG1, PLCG2, PLD3, PLD4, PLGRKT, PLK2, PLP1, PLSCR1, PNMA1, POLB, POMGNT1, POMT2, PPARA, PPARD, PPARG, PPBP, PPP1R13L, PPP2CA, PRCP, PRDX2, PRDX5, PRKCD, PRKCQ, PRKCZ, PRKD1, PROC, PROK2, PSEN1, PSG9, PSMA1, PSMA6, PSMB4, PSTPIP1, PTAFR, PTGDR, PTGER1, PTGER2, PTGER3, PTGER4, PTGES, PTGFR, PTGIR, PTGIS, PTGS2, PTN, PTPN2, PTPN22, PTPN6, PTPRC, PTPRE, PTX3, PVR, PXK, PYCARD, PYDC1, PYDC2, PYDC5, RAB44, RABGEF1, RAC1, RAF1, RARRES2, RASGRP1, RB1, RBPJ, REG3A, REG3G, REL, RELA, RELB, RGS1, RGS16, RHBDD3, RHBDF2, RHOG, RICTOR, RIPK1, RIPK2, RNF144B, RORA, ROS1, RPS19, RPS6KA4, RPS6KA5, RTP4, S100A12, S100A8, S100A9, S1PR3, SAA1, SAA2, SAA4, SBNO2, SCARF1, SCG2, SCGB1A1, SCN11A, SCN1B, SCN9A, SCNN1B, SCUBE1, SCYL1, SCYL3, SELE, SELENOS, SELL, SELP, SEMA4D, SEMA7A, SERPINA1, SERPINA3, SERPINE1, SERPINF2, SETD4, SETD6, SGMS2, SHARPIN, SHPK, SIGIRR, SIGLEC1, SIGLEC10, SIRPA, SIRT2, SLAMF1, SLAMF8, SLC11A1, SLC11A2, SLC18A2, SLC1A2, SLC28A2, SLC31A1, SLC31A2, SLC39A8, SLC4A4, SLC7A1, SLC7A2, SMAD1, SMAD3, SMO, SMPDL3B, SNAP23, SNCA, SNX4, SNX6, SOCS3, SOCS5, SOD1, SPATA2, SPHK1, SPINK7, SPN, SRC, SRI, STAB1, STAP1, STAT3, STAT5B, STING1, STK39, STMP1, SUCNR1, SYK, SYT11, TAB2, TAC1, TAC4, TACR1, TACR3, TAFA3, TAPBP, TBK1, TBXA2R, TCIRG1, TEK, TFR2, TFRC, TGFB1, THBS1, THEMIS2, TICAM1, TICAM2, TIMP1, TIPE2, TIRAP, TLR1, TLR10, TLR2, TLR3, TLR4, TLR5, TLR6, TLR7, TLR8, TLR9, TMED2, TMEM258, TMIGD3, TMSB4X, TNC, TNF, TNFAIP3, TNFAIP6, TNFRSF11A, TNFRSF1A, TNFRSF1B, TNFRSF4, TNFRSF9, TNFSF10, TNFSF11, TNFSF15, TNFSF4, TNFSF9, TNIP1, TNIP2, TNIP3, TOLLIP, TPBG, TRADD, TRAF3IP2, TREM2, TREX1, TRIL, TRIM11, TRIM14, TRIM31, TRIM45, TRIM55, TRIM65, TRPV1, TRPV4, TSLP, TSPAN18, TSPAN2, TTBK1, TUSC2, TXNIP, TYRO3, TYROBP, UFL1, UGT1A1, UMOD, UNC13D, USP18, USP50, VAMP2, VAMP3, VAMP7, VAMP8, VCAM1, VIP, VNN1, VPS35, VPS54, WDR83, WFDC1, WNK4, WNT5A, XCL1, XCL2, XCR1, XIAP, YES1, ZBP1, ZC3H12A, ZDHHC12, ZDHHC5, ZEB2, ZFP36, ZNF580, ZP3

Column: JDI-17-103-s003.xls-diff_intergene-Supplementary_table_2_Intersection_genes_of_inflammation-related_and_differential_genes
Genes (178): ACKR1, ACP5, ACVR1B, ACVR2A, ADAMTS12, ADCY8, ADIPOQ, ADM, ADORA1, AGTR1, ANXA1, APOD, APOE, APOL3, ASH1L, BCL6, BDKRB1, BDKRB2, BLNK, BMP2, BMPR1B, BPGM, C1QTNF3, C2CD4A, C3, C5AR2, CAMK4, CASP4, CCL14, CCL19, CCL3L3, CCL4L2, CCN3, CCN4, CCRL2, CD2AP, CDKN1A, CHST1, CHST2, CLU, CNTF, CSF1, CSF1R, CX3CL1, CXCL8, CXCR2, DUOXA1, DUOXA2, ECM1, EGFR, EPHA2, EREG, F3, F8, FABP4, FFAR4, FOSL1, FOXF1, FZD5, GATA3, GIT1, GNA15, GNAI3, GNAT2, GP1BA, GPC3, GPR4, GPRC5B, GSTP1, HBEGF, HDAC5, HIF1A, HLA-E, HMOX1, HRH1, HSPA8, HYAL3, IER3, IL15RA, IL16, IL1A, IL1B, IL1RN, IL20, IL2RB, IL34, IL36G, IL36RN, IL38, INHBA, ITGB6, ITGB8, ITIH4, JAK2, KCNJ2, KIT, KRT16, LACC1, LDLR, LETMD1, LRFN5, LY6E, LY75, MAP2K3, MAPT, MAVS, METRNL, MGST2, MXD1, MYD88, NAIP, NEK7, NINJ1, NLRC3, NLRP9, NOX4, NPY5R, NR3C1, OLR1, OTULIN, P2RX1, P2RX7, PBK, PBXIP1, PDCD4, PLA2G2A, PLA2G3, PLAUR, PLK2, PLP1, PPARD, PPBP, PTGIS, PTGS2, PTPRE, PVR, RABGEF1, RB1, RGS1, RHOG, RIPK2, RPS19, S100A12, S100A8, S100A9, SCN9A, SCUBE1, SELE, SELENOS, SEMA7A, SERPINA3, SERPINE1, SGMS2, SIGLEC1, SLC11A2, SLC1A2, SLC7A2, SMAD3, SPHK1, SPINK7, SPN, STMP1, TACR1, TBK1, TICAM1, TICAM2, TLR3, TNFRSF9, TNFSF9, TPBG, TRIL, TRIM14, TXNIP, UNC13D, VAMP3, WFDC1, WNT5A, ZFP36

Column: JDI-17-103-s002.xls-S3A-Supplementary_table_3A_Module_characteristic_genes_of_the_blue_module_total_528_genes
Genes (528): ABCG4, ABHD17B, ABHD17C, ACAA1, ACAT2, ACOT7, ACTR1A, ACTRT3, ADAM23, ADAP2, ADGRL2, ADM, ADM2, AEN, AKIRIN2, ALAS1, AMMECR1, ANKRD31, ANKRD37, AP1S3, APOBEC3B, AREG, ARG2, ARL14, ARLN, ARPC1A, ARPC5L, ARSI, ARTN, ASL, ATG4A, ATOSB, ATP6V0B, ATP6V0E1, ATP6V1D, ATRNL1, AUNIP, AUP1, B3GAT2, B3GNT8, BCL7B, BDKRB1, BFSP1, BGLAP, BLACAT1, BLNK, BMP2K, BNIP1, BNIP3, BOLA2, BOLA2B, BRK1, BUD31, C11orf98, C12orf56, C16orf46, C16orf95, C1orf56, C7orf25, C7orf57, C8orf76, C9orf40, CABP7, CAMK2N2, CAP1, CARD6, CARHSP1, CCDC124, CCNE1, CD24, CDA, CDC42SE1, CDC50B, CDH16, CDH26, CDHR2, CDK5R1, CDK8, CDKN1A, CFAP119, CFAP20DC, CFAP251, CFAP58, CHAC1, CHAC2, CHCHD1, CHMP1B, CHP1, CHRNB1, CHST2, CIAO2B, CIB2, CINP, CLCN1, CLDN17, CLIC3, CMAS, CNFN, CNTN1, COPS5, COX17, COXFA4L2, CRCT1, CREG2, CSNK1A1L, CSTA, CSTB, CYP24A1, DCTN2, DCUN1D3, DEFB103A, DEFB103B, DHRS7, DHX32, DNAJB1, DNAJB6, DNAJC12, DNAJC28, DOC2A, DPF1, DRAP1, DUOXA1, DUSP14, DUSP5, DYNLL1, EAF1, EEF1A2, EEF1AKMT4-ECE2, EFL1, EFR3B, EIF2B2, EIF4EBP1, ELAVL3, ELOC, ELOVL1, EMC6, ENC1, ENDOD1, EPGN, ESM1, FABP5, FAIM, FAM162A, FAM177A1, FAM181B, FAM25A, FAM25C, FAM25G, FAM43A, FAM43B, FAM47E-STBD1, FAM89A, FAM89B, FBLIM1, FBXO45, FBXW10, FER1L6, FGF11, FH, FKBP1B, FLRT3, FNDC11, FOSL1, FTSJ1, FUT1, FUT2, FUT3, G6PD, GALK1, GALNT1, GALNT3, GALNT6, GARS1, GDPD3, GFOD2, GJA3, GJB2, GJB6, GLRX3, GNB5, GNG4, GNRHR, GPR137C, GPR15LG, GPRIN1, GPS2, GPX3, GRPEL1, GSKIP, GSTP1, GTF2E1, GTF2E2, GTPBP2, HBEGF, HCCS, HILPDA, HK2, HLA-G, HMOX2, HOMER1, HPCA, HPSE, HTATIP2, HTR7, HYAL3, IDI1, IFRD1, IFT43, IL1A, IL20, IL36RN, ILRUN, INA, INAFM2, IPO13, IVL, JHY, JPH1, KAT2B, KBTBD8, KCNK1, KCNK10, KCTD11, KCTD21, KIF24, KISS1R, KLK10, KNSTRN, KRT17, KRT3, KRT34, KRT75, KRT82, KRT84, LAMP5, LBHD1, LCE3D, LCE3E, LCLAT1, LEMD1, LIMS3, LIPG, LPAR3, LRP11, LRRC20, LSM1, LSMEM2, LYPD3, LYPD5, MACO1, MAFF, MALL, MANF, MAP3K9, MAPK3, MAPRE1, MBOAT2, ME1, MED18, MED8, METRNL, MGST1, MIMS1, MISFA, MLLT11, MMP24OS, MORN2, MOSPD1, MPL, MPZL2, MRPL36, MRPS15, MRPS17, MRPS6, MSANTD3, MSANTD3-TMEFF1, MTFR1, MTHFD2, MXD1, MXD3, MYL6B, MYZAP, NAA20, NAGS, NDEL1, NDUFAF1, NDUFB3, NELL2, NETO2, NFU1, NMB, NMNAT1, NOCT, NOP10, NPB, NRBF2, NTAN1, NUAK2, OASL, OCIAD2, ORMDL2, OSTM1, OVCA2, OVOL1, OXTR, PABPC3, PACC1, PAF1, PAQR5, PAX9, PCGF1, PDZD11, PEX13, PFDN2, PFKFB2, PGAM4, PGF, PHLDA2, PI4K2A, PIP5KL1, PITX1, PLA2G3, PLCD1, PLPPR2, PLSCR3, PNP, POLR1H, POLR3G, PPARD, PPID, PPIF, PPP1R2B, PPP2CB, PPP2R2A, PPP2R2C, PPP2R5B, PRDM1, PRDM4, PRELID1, PRKCI, PRPSAP2, PRSS3, PSMC4, PSMD14, PWWP3B, QRFPR, QSOX1, RAB10, RAB32, RAB4B, RAB5A, RAB5IF, RAB6C, RABIF, RAET1G, RAET1L, RAP2B, RAP2C, RBP1, RCAN1, RDH11, RELL2, REXO2, RGS20, RHCG, RHOD, RIMS3, RIPK2, RND1, RND3, RNF10, RNF11, RNF222, RNF223, RNF39, RNFT1, RPEL1, RPP40, RRP36, S100A12, S100A14, S100A16, SCAND3, SCD, SCLY, SCNM1, SCNN1D, SDCBP2, SELENOK, SELENOS, SEMA7A, SERAC1, SERINC2, SERPINB11, SERPINB13, SERPINB2, SERTAD1, SESN2, SH3BGRL3, SH3GL3, SHISA6, SIAH2, SLA2, SLAMF7, SLC13A5, SLC25A19, SLC35A2, SLC35E1, SLC38A3, SLC39A6, SLC67A2, SLC6A11, SLC7A11, SLC8A2, SLPI, SMAP1, SMIM34, SMOX, SNAP29, SNCB, SNX3, SOST, SOWAHB, SOWAHC, SPAG17, SPATA22, SPATA24, SPATA31H1, SPIN4, SPINK13, SPINK6, SPINK7, SPMIP8, SPRING1, SPRR1A, SPRR1B, SPRR3, SRXN1, SS18L2, STBD1, STIP1, STK16, STK26, STRA6, STX11, SUCLA2, SULT2B1, SYT5, TAF13, TARS1, TBC1D31, TBCA, TCEAL9, TDP2, TGFA, TGIF2-RAB5IF, TGM1, THAP2, TICAM1, TIGAR, TINF2, TIPE3, TM4SF19, TMEM106C, TMEM170A, TMEM217, TMEM238L, TMEM265, TMEM40, TMEM45B, TMEM61, TMEM81, TMEM95, TNFAIP1, TNFAIP8L2-SCNM1, TNFRSF12A, TOR1A, TOR1B, TP53I3, TPGS2, TRAPPC3, TRIM16, TRIP4, TRNP1, TSG101, TTC39A, TTC9, TUBA4A, TUBA4B, TUBB2A, TUBB2B, TUBG1, TXNDC9, UBAP1, UBE2A, UBE2D1, UBE2D2, UBE2F, UBE2G1, UCHL3, UFD1, ULBP1, ULBP2, ULBP3, UNC13D, UNC79, UPP1, UQCRHL, USP2, USP38, VPS4B, VPS72, VSNL1, WASL, WDR53, WNT7A, WSB2, YPEL5, YWHAH, ZCCHC9, ZDHHC13, ZMAT5, ZNF165, ZNF185, ZNF410, ZNF426, ZNF473, ZNF878

Column: JDI-17-103-s002.xls-S3B-Supplementary_table_3B_Module_characteristic_genes_of_the_tan_module_total_43_genes
Genes (43): ABHD14B, ACSF2, BTC, C16orf96, CREB3L4, DHRS3, DNPEP, EEF1G, EMP2, ERP29, EXOSC7, FGFR2, H1-4, HAUS4, HOXC10, MAX, MRPS18B, NOP53, PHYHD1, PMEL, RPL13, RPL13A, RPL18, RPL3, RPL7A, RPL8, RPLP1, RPS15, RPS19, RPS2, RPS28, RPS3, RPS9, SLC25A6, SMARCD2, TCEA3, TKFC, TMEM205, TMEM25, TP53, VMA22, ZNF174, ZNF599
